Paper: PMC2607021
Source: Rummagene, which extracts columns of genes from supplementary tables. Genes are given as human symbols even where the study used another organism, and not in the table's order.

Column: pgen.1000319.s012.xls-Sheet1-Unnamed_1
Caption: allele of each associated SNP from available data from higher primates (Chimpanzee and Macaque) (**Table S4**)  Associated Allele, Minor Allele Frequencies in Selected Populations and Ancestral Alleles of 46 Associated SNPs from the Fine-mapping Stage.(0.03 MB XLS)  Click here for additional data file
Genes (6): ZFHX3 LNX1 CAMK2D TCP1 PPP1R14C CSMD1
